Paper: PMC9934920
Source: Rummagene, which extracts columns of genes from supplementary tables. Genes are given as human symbols even where the study used another organism, and not in the table's order.

Column: mmc1.docx-3-Peptide_residue_or_chain_total
Caption: Supplemental data
Genes (4): EXOSC10 EXOSC2 EXOSC8 EXOSC9
